Paper: PMC10127334
Source: Rummagene, which extracts columns of genes from supplementary tables. Genes are given as human symbols even where the study used another organism, and not in the table's order.

Column: 12920_2023_1521_MOESM2_ESM.docx-0-AATF
Caption: The DEGs were collected from sets of TCGA-BRCA (Fig. **2**)  Additional file 2. Table S1. The TF family genes
Genes (283): BCLAF1, CERS3, BATF3, ETS2, ADNP2, CUX2, ATF6, ELF2, EP400, BATF, ALYREF, ARID5B, CERS4, CREG1, BRPF1, BARHL2, C22orf31, CBX4, ARNT, ENO1, BAZ2B, ETV7, CREB1, ATG4B, CRIP2, DUXB, CFAP20, CDK7, ARIH2, ETV3, BARHL1, CBX5, CEBPG, BAZ1A, ASH2L, CBX6, ESR1, DTX2, BHLHE22, FOS, ZNF75A, FEM1A, ADNP, BTBD3, DLX4, AIRE, ZNF711, DLX5, CNOT8, ERG, CASZ1, ESX1, EMX2, DMTF1, CNPY3, BCL3, ALX3, ARID3A, ESRRB, BLOC1S1, BCL11A, ATF7, ASH1L, AR, DLX2, ARFGAP2, CTCF, FAM20C, ABT1, CBX3, ATRX, ATF4, EVX2, BMI1, BAZ2A, E2F4, ETV5, BRD4, EYA1, CITED2, DMRTA2, CBX8, CIAO1, DPF1, FHL2, ACVR2A, CEBPB, EGLN2, CBX7, BACH1, EZH1, ATN1, CHD3, CHD5, CCT4, CSRP3, CHD1, BORCS8-MEF2B, ASCL1, ALX4, CDX2, EGR3, CDK8, E2F5, DBX1, CREB3, CBX1, BRPF3, BARX1, DPRX, ETV6, CERS6, ARID3B, DMRTC1, BHLHE40, CREBBP, BARX2, ERGIC2, CUX1, CSRP2, EGR1, EHF, CHD6, CREB5, BANP, EED, ZNF701, DR1, E2F1, BRD1, ZNF76, AFF3, CNOT4, ERCC2, CBX2, ATOH1, ETV1, BPTF, ESRRA, DBP, ZNF746, CREM, ZNF708, DRGX, ERF, CREB3L1, CORO1A, CITED1, COPS2, CHD2, DMBX1, BNC2, DMRT1, ATF5, EOMES, E2F3, ESR2, ATF7IP, BMAL1, DDIT3, CERS5, ETV2, ANP32A, CIC, DMRT2, FLI1, ELF3, DBX2, ERMP1, DLX1, DACH1, EGR4, EP300, ATF6B, ATF3, COPS5, EN2, CHMP3, BTF3, EZH2, DRAP1, CREBZF, ECD, DENND4A, DLX6, CIRSR, CEBPD, ETV4, ZNF706, CIITA, BSX, BRDT, CBFA2T3, ATF2, CEBPA, BCL11B, ASCL3, CAND1, CDR2, CEBPZ, CERS2, ADPGK, BTAF1, CNOT3, ARNT2, CDX4, ARC, AFF1, CELF3, ARID5A, AFF2, CHD4, CRIP1, ATXN2, ERCC6, DUXA, BRD3, DIDO1, ELF5, CASK, EBF1, BACH2, BHLHE41, ASCL2, ELF1, CEBPE, ELF4, E2F2, EPAS1, DCP1A, EYA2, AKAP17A, EMX1, BCL6, ARID1B, DLX3, EYA3, DPF2, EGR2, BRF1, ATF1, BNC1, E4F1, BRD7, ETS1, CNBP, ARGFX, ARX, ELK3, CTNNB1, BRD2, EN1, CHD1L, ESRRG, CREBL2, ELK4, FEZF2, ATOH7, DPF3, CSRP1, BLZF1, ELK1, BAZ1B, DEAF1, FHL1, CLOCK, CDX1, ARHGAP35, ALX1, FHL5, ENTREP3, E2F6, EVX1, DEPDC7, AFF4, ERCC3, DUX4, AHR, AFDN, EBF4, CRX, EYA4, ZNF74

Column: 12920_2023_1521_MOESM2_ESM.docx-0-FOSB
Caption: The DEGs were collected from sets of TCGA-BRCA (Fig. **2**)  Additional file 2. Table S1. The TF family genes
Genes (305): FOXA1, GTF3A, MAFB, KLF7, IRF4, IKZF2, ZNF81, KLF8, LMO2, HOXA10, IRX2, HIF1A, HOXC5, INSM2, HOXD1, HOXD4, HOMEZ, HHEX, HOXB8, IRX1, MBD1, HMX1, LHX2, MAZ, GATA5, LHX3, HOXA5, HOXC8, HESX1, KDM4C, FOXE1, KMT5B, KLF10, HES6, HOXA13, GTF2H2, HOXB5, IRF1, HSF2BP, HIC2, KLF16, ID4, GTF2A2, FOXD4, FOXJ2, HOXD10, LMO3, GTF2H1, HCFC2, LHX5, HOXB7, HOXB2, LHX9, KLF14, HR, IKZF5, LHX8, HOXD8, GTF3C3, HIVEP2, FOXD1, HES1, ILF2, FOXB1, HES7, HOXA6, GSX1, KMT2D, GTF3C2, FOXC2, FOXF2, HOXC11, IKZF3, HMGN2, LAS1L, FOXQ1, FOXS1, ZNF84, HOXA1, HOXA9, LDB2, HOXC4, IRX6, GTF2H3, MAML3, HEY1, HOXC13, HNF1A, LMO7, IRX3, JUND, LYL1, KLF1, GSC, LITAF, MAFG, FOSL1, HOXD11, FOXO4, LMO1, KLF3, LZTS1, IRF5, GCM1, HOXA7, MAMLD1, HOXB13, ISX, JARID2, MECOM, KDM4D, KIAA0040, GLI1, FOXE3, GATA3, GTF2A1, GLI3, HDAC2, KAT6B, GTF2A1L, FOSL2, MBD2, FOXH1, HIRA, GTPBP1, FOXN2, JUN, GLIS1, HSF4, LZTR1, HIVEP1, MAF, MAX, KEAP1, GBX1, HIF3A, GBX2, HMBOX1, FOXP3, FOXO3, LIN28A, KLF12, GRHL1, HSFX1, HOXB6, GABPB1, ZNF831, HMGXB3, FOXJ1, IER2, GSX2, KLHL21, FOXL2, LDB1, ID2, L3MBTL1, ISL2, IRX4, FOXL1, GABPA, HSF1, FOXI1, FOXD3, GATA6, HOXD12, HMX2, FOXG1, LMO4, GTF3C4, FOXA3, JUNB, HOXB3, LBX1, HES5, LMX1B, KLF2, HOXC6, FUBP1, LTN1, HEY2, LIMA1, MAFK, IRF6, HMX3, LSR, GTF2E1, IGHMBP2, FOXC1, LARP1, IRF8, HSF2, LBX2, IFT172, IRX5, GTF3C1, HMGB2, FOXF1, HOXC12, INSM1, GFI1, GTF2E2, HMGA1, HLX, KAT5, MED1, KDM5C, ID3, GTF2I, HOXB4, HEXIM1, FOXD2, HIC1, KAT6A, GTF2B, HEYL, KLF15, FOXM1, HOXD3, HMGA2, MAPK8IP1, ZNF823, KLF13, KMT2A, FOXA2, GTF2F2, HOXC10, KLF9, FOXP2, LEUTX, HOXC9, FOXJ3, HMG20B, HLF, KLF11, IKZF1, INTS4, GTF3C5, KLHL5, HMGB1, HOPX, MANSC1, LHX4, IRF3, HOXD13, KLF6, HNF4A, GSC2, FOXK2, GATA4, HAND1, HOXB1, IRF2, KLF5, GTF2F1, HES4, FOXN3, HDAC4, GCM2, MBD4, KLF4, GFI1B, GLI2, IRF7, ID1, MECP2, ZNF85, LEF1, MBNL2, LDOC1, LHX1, GLIS2, LRRC14, GATA2, HNF1B, HES2, MAFF, FOXO1, HSFY1, KCNIP3, HOXB9, HOXA11, GATA1, HAND2, HLTF, HNF4G, HOXD9, FOXN1, LMX1A, KAT7, ZNF80, FOXP1, GTF2H4, JMJD4, HDX, KDM3B, ILF3, HOXA2, KAT2A, ISL1, HDAC1, LHX6, ZNF83, IRF9, HOXA3, HOXA4

Column: 12920_2023_1521_MOESM2_ESM.docx-0-MED12
Caption: The DEGs were collected from sets of TCGA-BRCA (Fig. **2**)  Additional file 2. Table S1. The TF family genes
Genes (281): NOBOX, NANOGP8, PBX3, NKX6-1, NR2F2, MEIS3, MORF4L1, NR5A1, PER2, NCOR2, NEUROG2, PRDM13, PRDM4, POU6F2, MTF1, NFIL3, PPARGC1A, MYCN, MED17, POU1F1, MLXIP, NFE2, MEF2A, NKX2-5, PAX8, MEF2C, NR2C1, MIEF1, POU3F1, NCALD, MYF6, PRDM5, MSC, POU4F1, MED6, NEUROD2, MNT, PDLIM5, MLLT1, NKX1-1, MXD4, NEUROG1, MYC, NFYB, MLX, PHC1, NFIX, NR3C1, NCOA1, PRDM2, PLAGL1, MEFV, NRL, PAXIP1, PRICKLE3, NKX6-2, OLIG1, PRDM11, MICALL1, MSX1, PBX1, PIAS2, ZNF92, MLLT6, PPARA, MXD1, PRRX2, NR1H2, POU2AF1, OVOL1, NCOA2, POU4F2, MYT1L, MYBL1, PAX6, PKNOX2, PRDM7, PAX2, NSD2, PLAGL2, MEF2D, NFAT5, NRIP1, MED26, NEUROD6, ONECUT2, PAX4, NFKBIE, MGA, PAX9, MZF1, PROX1, NR2F1, OPTN, NKX2-4, MYT1, NKX3-1, MORF4L2, NFATC1, NR4A3, MEIS2, MYOG, NUFIP2, PITX2, PER1, NCOR1, PAX3, ZNF93, MED14, MLLT3, MIS18BP1, NAB2, PHOX2A, MITF, PGR, PRDM10, NRF1, NOTO, PPARD, PHOX2B, NFKBIL1, PAX1, NR3C2, OLIG2, PRDM14, NCOA3, PHF11, POU5F2, POU5F1, MSX2, PREB, NFATC2, PRRX1, OTX2, MYBBP1A, MTA1, PSIP1, MKX, NFKB1, NFE2L2, POU4F3, METTL3, PLRG1, ZNHIT6, MESP2, MYRF, ZNF79, PITX3, NKX2-6, OVOL3, NKX6-3, NR6A1, MIXL1, NANOG, NKX2-3, NCOA6, POU2F1, NFE2L3, NKX3-2, PER3, NPAS2, MNAT1, NFIA, NR1I2, NR1D2, NFYC, MYCBP, OTP, NCOA4, NFIB, PML, NR5A2, NMI, POU6F1, MTF2, OTX1, NKRF, NAB1, PHTF1, ONECUT1, NKX2-2, MYB, NEUROD1, OSR1, MED21, MYBL2, NFKBIB, PBX4, MSRB2, NFRKB, MXD3, NR2F6, MNDA, NFATC3, PFDN5, PATZ1, PAX5, PRDM16, NR1I3, MYF5, SLC33A2, NR2E3, PCGF2, PACS2, MGAT5, NR1H4, NR4A1, MED15, PRDM1, NFE2L1, MYCL, PPARG, NR2E1, POU3F2, PPP1R13L, ZRANB2, POU2F2, NR0B2, POU3F4, PRDM12, MLXIPL, PITX1, NFATC4, NKX2-8, MLLT10, PDX1, MTA2, NFYA, MED16, PROX2, POU2F3, MEOX1, PRDM6, NEUROG3, NR1D1, MIER1, PBX2, MED24, MED27, PAX7, OTUD7B, POU5F1B, MEOX2, ONECUT3, ZPR1, NHLH2, NKX2-1, NFKB2, PIAS3, PHRF1, NFX1, NFIC, MNX1, MXI1, OLIG3, PRR7, NFKBIA, MED23, NR1H3, NKX1-2, PCGF3, NEUROD4, NR0B1, NPAS1, PKNOX1, MID1, PMF1, PRDM15, NR4A2, MYOD1, PRDM9, MED7, PHF3, NR2C2, ZSCAN10, PRDM8, PROP1, PLAG1, POU3F3, MFSD12, MEIS1

Column: 12920_2023_1521_MOESM2_ESM.docx-0-PSMC5
Caption: The DEGs were collected from sets of TCGA-BRCA (Fig. **2**)  Additional file 2. Table S1. The TF family genes
Genes (299): TEAD1, TBC1D10B, PTTG1IP, RNF14, TAF4, RFX2, TBX2, SALL1, SREBF2, SIAH1, TAF6L, RORA, SOX17, ZSCAN26, SSX1, TCF21, RNF10, SPDEF, SRCAP, TADA2A, ZXDB, REV3L, RERE, TCERG1, TBX3, TCF15, TFDP1, RCVRN, SMARCA5, SCRT1, RFX1, TCEAL9, TMEM121B, SNAPC3, TAF11, TBX18, TMEM260, REST, TAL1, SOX30, SOX9, SMARCC1, RLF, SIM2, SUPT16H, RNF112, TAF2, SOX2, THRA, RBBP9, RGCC, TONSL, RARG, RELA, SNAI1, TBX4, SERTAD2, RING1, TBX19, TBL1Y, TAF13, SHOX2, SATB2, TLX2, SIX2, SAMD4B, SETBP1, RUNX1, RBL2, RAX, SOX10, SMAD5, SMARCB1, SMAD6, SART3, TAF10, ZXDA, RRN3, TP53, SAP18, TFEB, RB1, TECPR1, RUNX3, TBX21, TCF20, TGFB1I1, TFAP4, STAT6, TPRX1, SCRT2, RFX5, SUPT4H1, SRY, SMARCAL1, SMYD5, SP1, SERTAD1, SALL2, SIN3B, SOX15, SOX14, TCEAL1, RNF41, RBL1, TFAP2B, STON1, TBX6, SMARCE1, TBXT, SIX1, TBPL1, TAF12, SUB1, SSX5, SMAD2, SMAD9, SP4, SNAI3, RXRB, TAF4B, SUPT5H, RNF13, SSX4, RREB1, SOX3, TAF5, SOX11, TBP, SMARCA1, THRB, SETDB1, TFDP2, REL, SOX1, RHOXF2B, SMAD7, SNAPC1, TP63, RNF114, TAF6, SNAI2, SCML2, SIAH2, ZNF875, TCF19, STAT3, SEBOX, TMF1, SMARCAD1, SSX2, SP2, RBPJL, STAT1, SCML1, RUNX1T1, TEAD2, TCFL5, TAF1B, TBX10, RFXANK, TCF7L1, STAT2, TP53I13, SAFB, RNF115, ZSCAN22, ZSCAN9, ZXDC, TAF15, TFB1M, SPIB, RNF103, RORC, SHOX, TP73, TFAM, RFX4, RNF2, SUPT3H, SND1, TOX, SIX6, RASSF7, RNF141, TFCP2L1, RORB, TAL2, TGIF2LX, TAF5L, TBX22, SF1, TBX15, TCF4, SRF, RLIM, TEF, TFCP2, SIX4, SPI1, SATB1, RARA, RUNX2, TFAP2A, SOX21, SMAD4, TCF3, RHOXF2, RNF8, RFX3, SOX6, SNAPC5, TGIF1, RIMS3, SIX3, SOX8, TAF3, TLX1, TBX1, TOX3, SOX4, TCF7, RELB, SALL3, TFEC, PURA, SRA1, RBPJ, SOX12, TCF7L2, TEAD4, SMARCA2, SMAD3, TADA3, SUPT6H, RXRA, RNF24, SNAPC4, TIMELESS, SAP30BP, SETD4, RNF144A, SIX5, TNRC6A, RXRG, RNF4, RNF113A, RAX2, TLX3, SP3, TAF7, TBR1, SSX3, SCAND1, TMEM259, TFAP2D, TEAD3, SSX7, SMARCC2, SNAPC2, RTRAF, SLC25A40, ST18, SMAD1, TAF1, SMARCA4, SREBF1, RHOXF1, SALL4, TCF12, TFDP3, RBBP5, TAF1C, TICRR, TFB2M, TGIF2, TFE3, TFAP2C, SPEN, TBX5, SOX13, SIM1, TBX20, SAP30, SUPT20H, TGIF2LY, RARB, STAT5A, TAF1A, STAT5B, STAT4, SSRP1, THRAP3, TAF9, SNW1, REPIN1, RCOR1, SOX18, SOX5

Column: 12920_2023_1521_MOESM2_ESM.docx-0-TPRX1P1
Caption: The DEGs were collected from sets of TCGA-BRCA (Fig. **2**)  Additional file 2. Table S1. The TF family genes
Genes (293): TRIP13, ZNF672, ZNF230, ZNF37A, ZNF124, ZFR, ZBTB39, ZNF212, ZMYM6, ZIM2, ZNF576, ZBTB25, ZNF266, ZFP36, TULP2, ZNF141, VSX1, ZNF117, TRIP10, ZNF516, ZNF157, ZNF483, ZNF180, ZFPM2, ZBTB47, TRIM22, ZNF559, ZNF185, WT1, WDR45B, ZNF248, ZNF165, ZKSCAN5, ZNF410, TRIM25, YAF2, ZBTB17, ZNF112, ZHX2, ZNF20, ZNF460, ZAR1, ZNF90, ZEB2, ZFP37, ZFX, ZNF319, ZNF182, TRIM33, ZNF91, ZNF264, TRIM24, ZNF200, ZNF277, ZBTB43, YBX1, ZNF19, ZBTB11, ZNF324, ZFP92, ZFAND3, ZDHHC17, ZNF414, ZNF416, ZNF205, ZNF239, ZNF473, VSX2, ZNF337, ZFY, ZNF43, ZNF532, ZNF430, ZNF12, ZNF10, TRIM3, ZMYM5, ZNF211, ZNF23, TRIM38, ZNF224, ZNF629, YEATS4, ZBTB48, TRIM62, TRIP11, ZNF44, TRIM27, ZNF669, ZNF274, XBP1, ZNF3, ZNF250, ZNF256, ZSCAN12, ZNF189, ZNF236, ZMYM3, ZNF222, ULK2, ZNF273, ZBTB33, ZKSCAN8, ZNF14, ZNF229, ZKSCAN4, ZNF135, ZNF202, ZNF443, ZNF33A, ZNF33B, ZNF593, ZNF155, VDR, ZFHX4, ZNF41, ZNF639, ZNF613, ZNF132, ZNF395, ZNF146, ZNF331, ZFP30, ZIC2, TRIM15, TSC22D2, VAX1, ZIC1, ZBTB7A, YBX2, ZBTB32, ZNF24, TSHZ3, ZKSCAN1, TULP4, ZFP36L2, ZNF544, ZNF184, USF2, ZNF461, TPRX2, ZBTB38, ZNF282, ZNF362, ZNF304, VAX2, ZFP69B, ZNF22, ZNF432, ZNF7, TRIP4, ZNF213, ZNF25, TWIST1, ZFPM1, ZIC3, ZNF2, ZNF148, TRPS1, ZNF263, ZNF691, ZBTB21, TRIM26, ZNF225, ZMYND11, USE1, TRIM28, ZNF16, ZNF358, VEZF1, ZNF354A, VENTX, ZNF154, ZHX1, TRIM13, ZBTB22, USF1, ZNF226, ZBTB7B, ZFAND5, ZNF221, TULP3, ZKSCAN7, ZFPL1, ZNF177, ZNF134, ZSCAN2, ZNF219, ZNF592, ZNF267, ZNF107, ZNF45, ZNF696, ZNF106, ZNF692, ZNF552, ZNF138, ZNF143, TRIOBP, TUB, TRIM10, ZMYM4, TSC22D4, ZNF18, ZNF28, ZNF195, ZNF444, ZEB1, ZNF268, ZNF334, ZNF254, ZBTB18, ZNF649, ZFP64, ZNF169, ZNF235, ZFP28, TRIP6, ZNF286A, ZNF251, ZNF668, TSHZ2, ZNF207, ZNF160, ZBTB35, ZNF35, YBX3, ZBTB16, ZNF423, ZNF275, ZNF136, ZNF605, ZKSCAN3, ZNF133, ZNF581, ZNF214, ZNF140, TTLL4, ZNF215, UBR4, ZBTB40, YY1, ZNF682, ZSCAN21, TULP1, UTF1, ZNF175, UNCX, ZNF8, ZDHHC1, ZNF646, ZFAND6, ZFHX3, ZNF408, ZFP91, ZNF26, ZNF30, ZNF223, UHRF1, TSC22D1, ZFP62, ZIC4, ZNF142, TRMT1, ZNF32, ZBTB24, ZHX3, UBTF, ZNF630, ZNF510, TTLL5, TSHZ1, ZNF217, VPS72, ZBTB14, ZNF232, ZFHX2, ZNF234, ZNF197, ZSCAN20, ZNF318, VGLL1, ZIC5, ZBTB20, ZNF208, ZNF287, ZNF17, ZNF281, UBP1, ZNF174, ZNF415, ZBTB6, TSC22D3

Column: 12920_2023_Article_1521.nxml--Gene
Caption: < 0.05, with the results of KM analyses shown in Additional file 3: Fig. S**1**  TFDEGs and their relationship with OS, and their coefficients in LASSO regression modelZNF106 (ZNF474)OVOL1CBX2NFKBIELEF1KLF15EGR3NR3C2MEOX1
Genes (8): NR3C2, KLF15, NFKBIE, LEF1, CBX2, EGR3, OVOL1, MEOX1
